Paper: PMC11648115
Source: Rummagene, which extracts columns of genes from supplementary tables. Genes are given as human symbols even where the study used another organism, and not in the table's order.

Column: main.nxml-Table_1-Unnamed_1
Genes (11): MMP8, SREBF2, CSF1, XBP1, MMP9, CCL21, CD36, FABP5, TLR2, CCL2, IFNA1
